Paper: PMC8317150
Gene lists read by software from the paper's tables and supplementary files (Rummagene). Names were converted to human gene symbols, whatever the organism studied; row order is not kept.

Column: or-46-03-8147.nxml--Gene_symbol
Caption: as the hub genes of mPCa and their names and functions are presented in **Table I**  Functional roles of top 10 hub genes with a degree ≥8PTENRACGAP1PRC1PBKCENPENUF2TPX2SOX2CD44UHRF1
Genes (10): CD44 CENPE NUF2 PBK PRC1 PTEN RACGAP1 SOX2 TPX2 UHRF1
